Paper: PMC4357998
Source: Rummagene, which extracts columns of genes from supplementary tables. Genes are given as human symbols even where the study used another organism, and not in the table's order.

Column: mbo001152188st1.docx-0-Target
Caption: Target genes of the TLR3 upstream network. Potential downstream targets of the TLR3-interacting network (columns 3 to 13) are given in the first column, followed by their change in expression in the genotype 3a versus 1a T/F vRNA transfection response. The effect the network gene is known to have on its target gene is indicated  Table S1, DOCX file, 0.01 MB
Genes (10): CXCL10, CXCL11, EGR1, IFIT2, IFIT3, IFNL2, IFNL3, JUN, SERPINE1, UBD
